Paper: PMC7325983
Source: Rummagene, which extracts columns of genes from supplementary tables. Genes are given as human symbols even where the study used another organism, and not in the table's order.

Column: Data_Sheet_1.docx-1-Genes
Caption: was nearly 10%. The ingredients and nutrient composition of experimental meals are shown in **Supplementary Table 1**  Click here for additional data file
Genes (10): GAPDH TLR1 TLR2 TLR3 TLR4 TLR5 TLR6 TLR7 TLR8 TLR9
